Paper: PMC4085574
Gene lists read by software from the paper's tables and supplementary files (Rummagene). Names were converted to human gene symbols, whatever the organism studied; row order is not kept.

Column: v1.xml-Table_1-Gene
Genes (7): CTNNB1 GNAS KRAS RNF43 SMAD4 TP53 VHL

Column: v1.xml-Table_2-Individual_gene
Genes (6): ATM BRCA1 BRCA2 PALB2 PRSS1 STK11
